Gene lists read by software from the paper's tables and supplementary files (Rummagene). Names were converted to human gene symbols, whatever the organism studied; row order is not kept.

Genes (1091): EVI5, TRIO, STAT5B, PEX3, TMEM184B, VAV3, MAGI3, UBR1, NCKAP1, APP, ENTPD4, LAMA3, ANAPC4, SLC27A6, MTMR12, SGPL1, CELF1, TMCC3, AKAP10, OXCT1, TULP4, TMEM62, RBBP8, SOS2, TMX4, DST, FAM13A, WSB1, EPB41L4B, USP8, DPP8, FHOD3, RAD21, TDP2, ARIH1, PIK3CA, ABCC9, PDPR, RMDN1, AMOT, SMARCD1, EZH1, PTPRM, WASHC4, CEP85L, ZMYM2, ELF2, EZH2, TBC1D22B, OSMR, SCAP, AGFG1, LNPEP, MTMR10, KLHL8, PCGF6, UBR4, NEK4, ADIPOR2, CLK4, KCNK1, SNX27, ASPM, MIOS, ESCO1, RO60, RICTOR, NCOA2, VCAN, EPB41L2, PFDN2, TMCC1, KMT2E, CDS1, BPTF, SMCHD1, PFAS, EYA3, ATRN, CFAP69, TOP2B, SPATS2L, STARD3, NPR3, PTBP2, NAB1, ATF2, ECT2, PDK3, REV3L, UPF2, DDX46, VCL, ATP6V1A, ZNF521, ZNF652, CAPN7, NOC3L, SMG1, DPH6, ZC3H13, HIPK3, KTN1, TOR1AIP1, PLAA, GATB, ACSS2, RALGAPA1, KANSL1, MTCL1, IL20RA, LRP6, LYST, FCHSD2, KIZ, CFAP20DC, AEBP2, MTHFD1L, EXOC4, TRAPPC9, APLF, CARF, CARNMT1, GLS, ALDH1A2, AOX1, ERLIN1, SYNJ2, EIF4G3, FAT1, NTN4, DHX35, CCDC91, PLEKHG1, UBP1, ZCWPW1, SUDS3, CDC73, SEPSECS, APPBP2, ATAD2B, SLK, FOCAD, ZNF800, ADGRA3, CUL4B, ARHGAP12, RNF141, SOBP, NNT, PCNX2, LDLRAP1, POLD3, ZNF532, ADAR, TMF1, ADGRL3, TDG, NR2C2, HELQ, NIPBL, RAP1A, B3GALNT2, CENPL, CNOT6L, BOD1L1, FKBP5, CLIP4, WDR11, COG5, CACUL1, PDSS1, COP1, ACTR3B, ECPAS, CRIM1, PDCD4, MINDY2, SMURF2, ETAA1, ZNF106, LVRN, GPATCH2, TTC8, SENP2, CAMK2D, ICA1, ANKS1B, CSTF3, CPLANE1, CCDC47, ANKS6, SMAP1, PSEN1, SNX14, CC2D2A, MSRB3, ANAPC5, ACAP2, BTBD10, SRPK2, TBC1D30, NEK9, GPSM2, DCBLD1, MLIP, COL24A1, MAP3K1, TRIT1, NVL, TFRC, ELF1, TLE4, WWP1, PRKCH, RBKS, SQLE, GPALPP1, SRP54, DOCK11, SLC25A13, EPHB1, SIRT1, PPP2R5E, WDR26, DPY19L2, KIF6, ACAD11, GLIS1, SMARCA2, TRPC1, IL1RAP, FNBP4, CD226, TCTN1, PHC3, ILRUN, PHIP, CNTROB, CENPU, KCNT2, VGLL4, WDR47, GALNT11, NOL9, FERRY3, FBXO30, PTPRZ1, CDC27, IARS1, IQSEC1, HECTD1, AQR, ATE1, ARAP2, AGPS, DCN, ARID4B, LRRK2, SNX7, MGAT5, PFKFB4, PLSCR4, FSD1L, PLCB4, RUNX1T1, WDR43, CNOT1, MGAT4A, ENO1, DDX10, USO1, KDM1A, SLC15A3, NR3C2, CSPP1, DGUOK, ZNF451, CCDC93, B4GALT6, ARHGAP10, RSF1, NAA35, TIPARP, PEX1, CDK7, RPS6KA3, HEATR5A, PSD3, SELENOI, PAM, RPAP2, ECD, EIF2B3, USP16, SREK1, RNF169, TEC, RIOK2, SENP7, CFLAR, SNTB2, FAM3C, NADK2, BBX, WDR91, SNRPA1, PKN2, PPP2R5A, HMCN1, TADA2A, PPP1CB, LAP3, PPHLN1, NFS1, NCOR1, BAZ2B, PHTF2, SLC17A5, DCAF12, NCOA6, PHTF1, VPS37A, ARID4A, FXR1, PRKAG2, PRDM5, PDCD6IP, NCOA7, EXOC6B, LTN1, ZC3H7A, POLA1, XRN2, PATJ, KIAA0586, ATR, NR1D2, MACF1, ABCA5, WDR33, TLK2, STK11IP, ANKRD44, CEP170, ALPK1, TRAPPC8, SMAD4, DBNL, CCDC66, TBC1D23, WDR59, RAB3GAP2, RNF149, TMBIM1, ITGA1, INVS, TCF12, APPL1, KIF13B, MAPK14, G2E3, CDC23, DCLK2, DLG1, UBA2, ENPP3, KCMF1, PIK3CB, BZW1, ADGRL2, QSER1, PDLIM5, VWA3A, ABCA6, ESYT2, SLC7A2, LMBRD2, CLPX, ST7L, KCTD3, ACVR2A, VAC14, KANSL1L, RYK, USP34, ATP11B, NDUFV2, CAMSAP2, AMN1, ZW10, CNOT2, DIS3L2, KAT6B, TUT4, P3H2, CCDC90B, SPARCL1, EPS15, GALK2, ABCC1, NAA25, ACER3, INPP4B, ERI3, CFAP36, NKAPD1, HCLS1, SFXN1, VSIG10, RC3H1, RBMS1, EIF5B, NPEPPS, HDAC2, ZDHHC3, LRP4, EIF3E, VPS13A, GMCL1, MET, CREBRF, ATP6V0A1, SMARCA1, VRK2, ORC4, AMBRA1, TXNRD3, ZFYVE9, FAM234B, KDM5A, ZNF608, NBN, ANKIB1, MECOM, MIS18BP1, RPGRIP1L, TMTC2, TRIM37, SLC39A8, PCNX4, XPO6, HECTD4, PIGU, RAB6A, CPSF6, ARHGAP26, SEC61A2, RUFY2, PTPDC1, GMNN, DOCK9, GPBP1L1, ZNF609, KPNA4, MIPOL1, CHCHD6, TMEM183A, THOC2, TUBGCP4, NF1, GPR137B, MSTO1, EGFR, CREB1, SEMA3D, HAUS6, YES1, MON2, POU2F1, PUM1, DYNC2I1, RYR3, LRRC36, LIN54, NKTR, ESCO2, ERBIN, MDN1, CYP20A1, E2F5, COG3, TMEM41A, GATAD2B, FNIP1, ANAPC1, CAMK2G, BCL10, IQCB1, MACO1, TMEM255A, AKT3, SLF2, ATP13A3, ZC3HC1, LRCH3, VPS8, IPO9, SOS1, KANSL2, DNAJC1, GBF1, TANC1, THRB, YTHDF3, FREM1, MAP3K5, ARHGEF12, USP53, TTC17, GOLGA4, RHOT1, ASH1L, PSMD11, ITGA8, WNK1, GARRE1, ACACA, ZNF410, TOX, ABCB10, USP25, IFT88, COPB1, SPICE1, DLG4, MTARC2, DNAI4, DHX8, ACO1, NPC1, YEATS2, CD34, PARP14, PCF11, KPNA5, EXOC5, TPR, ELK4, PANK1, NISCH, DTNB, RAB3GAP1, TMEM87A, COPS2, CEP112, SPPL3, FBXO33, AAK1, STAU2, GPHN, TRIM23, DENND2C, KIFAP3, SPOPL, SLC38A6, RDX, NUP54, NAP1L1, NECTIN3, MED23, ATP8B4, ABCC4, CTNNA1, PTK2B, KIF2A, CDON, ATP6V1H, ZFYVE27, ADAMTS6, TRAFD1, EED, DCAF6, SGTB, DCUN1D1, IVD, GLI3, VPS39, MARK1, GLOD4, BPNT2, PTPN4, PHKA1, AGL, BIRC6, PRKDC, SEC24A, SRP72, MYCBP2, HELZ, ARID1B, STARD10, AGBL3, ZNF277, PIAS2, SMC3, NUP98, ERP44, MAPK6, TGFBR3, CASD1, TAF2, LRRK1, SWAP70, HERC1, DSC3, ARIH2, GSPT1, MAP3K20, TEK, DRG1, PATL1, ZNF407, CEP128, SCMH1, EMILIN2, UBR5, CFAP43, ABLIM1, TNFAIP3, NMD3, PHAF1, PIGN, PICALM, METAP1, BTBD3, ZFC3H1, ACVR1, ENOSF1, LZIC, MRE11, VPS13B, APAF1, PTEN, PLXDC2, OSBPL8, EPRS1, HAPSTR1, TRPC4AP, VEZT, SLC16A10, SEC24D, MED13L, SPIDR, HDDC2, SERINC5, HCN1, SNRNP48, CEP78, CCDC102B, TVP23B, NR2C1, TOGARAM1, PTPN13, LRRC1, HMGXB4, TMEM131, HMGCLL1, MFAP3L, EXOC6, MRPL39, RBL1, AAGAB, PCM1, TRABD2A, FGFR2, TENT2, MED13, NPAT, PKHD1L1, ANK2, DDX17, WRN, SLC30A4, ARHGAP32, OGT, MERTK, UFSP2, BCLAF3, NHS, SLC9B1, FBXL4, RNGTT, CEP95, OCA2, ABR, PHF3, TPX2, RECK, SLC41A2, NFATC3, ISM1, GABBR2, BTAF1, DENND4A, MAP4K3, FRYL, MGA, ANXA4, ANKRD42, EIF2AK4, SORBS2, TMEM170B, EVA1C, CYP27C1, PCNT, CGRRF1, FAM91A1, OSBPL3, CTNNB1, CTPS2, GBE1, CRYBG1, PARP4, CROT, KDM3B, WDR36, TMEM165, RAVER2, VWA8, SENP6, MAP4K5, HELB, NUP88, RPRD1B, LAMA2, SFXN4, DENND6A, TP53BP2, PPP1R9A, RFWD3, UTP20, CYP7B1, EEFSEC, AMOTL1, EHBP1, HSPA9, MTR, STON2, PDCD10, TIA1, MINDY3, FUT8, UBA5, SNX6, UBR3, CUTC, MCM9, TTC7A, RALGPS2, ALG6, POLR3C, MOB1B, ATM, MSH2, PIBF1, CSNK1G3, REST, ARFGEF1, YLPM1, USP32, SCTR, CECR2, TBC1D32, ITFG2, GRAMD2B, EBF1, BAZ1A, SFMBT2, FOXN3, STAG1, DUS2, PHLPP1, AADAT, FAM13B, RERE, TMEM67, WASHC5, HSPA4L, CNKSR2, PHF20, SNX1, TSLIG3B, ALG13, TP63, HBS1L, SLIT2, ZFYVE26, RIF1, CRTAP, RANBP9, OPA1, ABI3BP, PHACTR4, INO80, GLT8D1, USP37, TMEM181, FAM135A, NAA16, RBM39, DCAF13, LPAR1, CCDC125, SLC30A5, ARMH3, PHLDB2, NRDC, ERMP1, KRIT1, DSP, NR3C1, SEC23IP, IRF6, LARP1, DOCK8, ATF7IP, VPS54, DOCK5, TGFBRAP1, DYM, LARS1, CTNND1, SASS6, LAPTM4A, IRAK4, DSG1, DIP2B, BLTP3B, XIAP, SECISBP2, PPP1R21, AVL9, STARD9, RNF10, GSK3B, KDM5B, SIPA1L3, PLCE1, WDR48, HYCC1, SLC30A7, SESN3, ITPR2, UGGT2, ATP6V1C1, USP38, ROCK1, CMSS1, CNOT10, SNRK, DIAPH1, STRN, FBXO5, MCF2L2, RNF14, GPR155, QTMAN, GNPTAB, HSPA4, BBS7, TOM1L1, RPS6KC1, NFIB, SNRNP40, ACTL6A, SH3D19, DYNC2LI1, TRHDE, IARS2, DCP1A, RPAP3, ZBTB40, POLR3A, PREX2, INTS14, CACHD1, CD2AP, CLOCK, GLRB, SNX13, ERLEC1, MIB1, NAA15, POLQ, TTLL5, ITGB8, IL1R1, CUL5, TBCK, ACADL, MYOF, PDZRN3, SPAST, MYO9A, HERC3, WDR7, CACNA2D1, SMARCAL1, ITIH5, BIVM-ERCC5, REV1, SPPL2A, AASS, RTTN, TC2N, ADGRL4, SLC12A2, AFF4, NBR1, PARG, PBRM1, GPCPD1, ITGAV, MCCC1, INTS4, SYNE2, ARHGAP29, MED14, SUCO, CEP295, MAP4K4, COL21A1, FAM149B1, RIN2, PTN, PLEKHH2, PPFIBP1, OSGIN2, EPG5, STEAP4, MACROH2A1, GAB1, STXBP5, MLLT10, NHLRC2, ACSL3, GAN, ZNF318, NEMF, OGDH, TLK1, THADA, CDK17, MTUS1, ASXL2, NPHP1, PIK3R1, PCCB, STARD7, ANKRD13C, VEGFC, CMAS, ASCC3, CNPY3, AHCYL2, ADAMTS12, OSBPL1A, SCEL, ABCA1, TRIP11, MYO6, CHD1, INTS3, CWH43, FMN1, PLPP1, SLC35D4, MARCHF6, ITGB5, BBOX1, GRIP1, ELMO1, EPB41, PDIA4, SAR1A, SHPRH, ELK1, TDRD7, RARS2, TARBP1, ABCA8, ANGEL2, AUH, ULK2, ZDHHC18, KIF16B, UBR2, DOP1A, CAB39, LIAS, RASGRP3, MAP3K2, KMT2C, EYA4, R3HDM1, PAK3, ATG7, STX12, TBC1D19, FER, ABI1, ITCH, PSMC2, IBTK, SCAF8, TRIP4, PDS5A, KIF5B, ZFAT, HECTD2, PPARG, NBAS, LEMD3, SEC24B, ARMC8, UBA6, DPY19L4, CHD9, CAAP1, KLHL3, GPN3, MCM6, FMO1, POF1B, CYB5D2, DNAJC6, SF3B3, VPS50, GANC, SYNE1, ALMS1, CFAP97, COL12A1, FGD4, RIC1, UBAP2, CCDC50, ABLIM3, RNF19A, GOSR1, VTA1, ST3GAL2, CPEB3, FUBP1, PPP2R3C, ENOX2, HSF2, UTRN, FASTKD1, SNX2, RPA1, LMBR1, TTLL7, SIPA1L2, BANK1, PTPN3, PIK3C3, ELP1, PARN, B4GALNT3, PALS1, TAP1, USP24, ASPH, PRIMPOL, COBLL1, HAT1, ABCD3, EML6, POLR1B, KARS1, MAN2A1, FILIP1L, MTMR6, IL6ST, TRIP12, TBC1D12, XRCC5, UBXN7, ARHGAP5, TEX10, PHF8, AHCTF1, CEP350, FMNL2, ARFIP1, DENND4C, TEX14, STAMBP, MPDZ
Column: Supplementary_Data3.xlsx-SuppTable_2_circRNA-Unnamed_15

Genes (313): GALNT14, TBR1, LRP2BP, LAG3, MSR1, USP15, ENPP5, SLC10A2, PRPH2, SLC13A5, FMN2, CDKL4, AMPD1, PLA2G4D, ACTL7B, KCNH5, STC2, GARIN4, SLC7A10, TGM5, LTB, MS4A10, SEZ6L2, KRT78, NPR3, SPTA1, GPAT2, HEMGN, RASGRP3, GPR3, RXFP4, TREML2, SDR39U1, TMEM132E, MYL2, ANKDD1A, SLAMF7, TRIB3, COX4I2, LRRK1, SLC6A11, CXCL10, AAR2, EPHA6, GDF5, RDH5, ITPRID1, ELOVL4, FZD1, IL1R2, SLC30A2, PCDH15, ANKRD33B, CLDN2, TRAT1, UNC5D, XKR4, PACSIN1, GBX1, DDX50, FGF16, ZNF804B, FAM107A, THSD7B, EXOC3L1, GPR179, LINGO4, C17orf107, ZNF503, KCNJ1, LGI2, GFRA1, FGF18, NT5C1A, ERMN, NRG1, HOXB2, P2RX3, CCN1, SLC7A3, SLC16A6, RAB44, CES4A, FANCE, LRP2, TMCO2, CD1A, PFKFB1, B3GNT6, CCDC63, OPN1SW, CRLS1, KCNJ3, SPATA16, RCVRN, GPC5, CDNF, OR10V1, IP6K2, CHIT1, IL12B, RPL14, CSMD3, IQCF3, USP50, ELOVL7, TENT5C, PPP2R2B, DCST1, ISM1, ARMC12, LAMP3, LRFN5, PKD1L3, SAMD7, VIPR1, PPEF1, CCN6, LRRC39, UXT, TLCD2, CD96, ARG1, TACR1, CA1, ALPK2, PCDH9, SAPCD1, SH3GL2, HSD11B1, PLAC8L1, HOXB9, SSR1, CCR10, PTPRU, CA4, RBP4, SRD5A2, ANKRD1, MARCHF10, KCNH7, PCTP, MYH1, GALNT15, TRPV5, GSTO2, SLN, CCDC68, GALNT17, IL13, TMEM102, DUOX1, ABL2, COL22A1, SPATA18, AVPR1A, ILDR2, LAMP5, SESTD1, SLC5A12, PLEKHG7, ASIC3, SYT16, TRPC6, SCG3, MC5R, ECD, PMP2, SAP25, CLEC3A, LAMA1, SHOC1, OLR1, GPBAR1, GPR135, SCARA3, COL10A1, PGBD5, GLOD5, UBXN10, CHGA, ECHDC3, CLEC4E, AQP8, FAM186B, FAT3, LRRC10, CTHRC1, CCR1, JPH4, THEM5, TMEM196, GDF6, CNGA1, LZTS2, LMO3, KLHL35, IGDCC4, ZBTB10, ACTC1, ZAN, FGD2, LZTS1, AOX1, SCN3A, CFAP44, ROPN1L, PDK4, FAM163A, WSCD1, APOD, NBR1, CHRNA2, MYH7, ANO3, AFF3, C9orf40, KCNH8, S100A8, PON1, CHSY1, CALCA, NPAS4, BCAR3, RTN1, HPSE2, SPINK6, SPINK14, SCG2, NRAP, HPSE, ATN1, GABRA5, MMP27, COBL, FCRLA, SLC26A9, BPGM, AGPAT4, DNAH1, TTC21A, XIRP2, ALK, PMFBP1, APLNR, ATP6V0D2, SLC9A4, NEURL1, MYBPHL, PCSK9, NOX4, SH3KBP1, BMERB1, CDH8, NTS, GRIP2, TMEM116, SCRG1, XIRP1, CDH18, TNNT2, ARPP21, LRRN3, GPR75, PDE6A, DUOX2, H1-8, ESRRG, CCL1, AIPL1, PENK, HHIPL2, CA14, TSLIG3B, REDIC1, LBP, PURB, SYT1, ADGRF3, CRISPLD1, NAGK, SLC22A7, ALAS2, FKBP5, CACNG4, CLCA2, GPR151, SLC1A1, ADGRB3, PAWR, FAM184A, MPZ, EPYC, NDUFAF2, CCR4, BTG2, LGALS4, NLGN1, SLC6A12, TECTB, CCDC24, TMEM233, CFAP45, MMP12, GARIN6, CLXN, MCMDC2, CXXC4, NKAPL, FAR2, SV2A, ZNF157, C1orf185
Column: Supplementary_Data5.xlsx-SuppTable_4_mRNA-Unnamed_2

Paper: PMC11465438
